Paper: PMC11253025
Gene lists read by software from the paper's tables and supplementary files (Rummagene). Names were converted to human gene symbols, whatever the organism studied; row order is not kept.

Column: JEV2-13-e12489.nxml-TABLE_1-HEK_293_EV_1_105_EVs; JEV2-13-e12489-s001.docx-0-Name
Genes (9): MT-CO1, MT-ND5, MT-ND1, MT-ND2, MT-CYB, MT-ND4, MT-ATP6, MT-CO3, MT-CO2
